Paper: PMC9437352
Gene lists read by software from the paper's tables and supplementary files (Rummagene). Names were converted to human gene symbols, whatever the organism studied; row order is not kept.

Column: Table_2.xlsx-Sheet1-Supplementary_Table_2_Prognostic_analysis_of_229_CSC-related_genes_using_a_univariate_Cox_analysis; Table_1.xlsx-Sheet1-Unnamed_1
Caption: than half of the genes. Based on the above criteria, 4 eligible osteosarcoma cohorts (GSE**2**)  Click here for additional data file
Genes (228): SRF JARID2 FGFR2 WNT10B SIX2 NRG1 SETD1A YTHDF2 EIF2AK2 PTPRC FGF2 PAX8 NOTCH1 WWTR1 LIF TCOF1 FBLN1 CORO1C ZBTB16 WNT7B SNAI2 MSX1 ESRRB SOX4 GJA1 SMYD5 SEMA4C OVOL1 WNT2B SEMA3D SOX18 NRP1 CNOT3 CNOT1 JAG1 RAF1 SAV1 ISL1 SEMA3E ZNF706 FOXA1 DNMT3L CITED1 PHOX2B SEMA6A CTNNB1 HIF1A ING2 ERCC2 WNT1 SEMA6C LIG4 SEMA3B HAND2 RET STAT3 SOX17 YAP1 TERT ABL1 EDNRB TBX1 TBX2 SOX5 HMGA2 EXT1 ENG TACSTD2 PITX2 PTN SMO GBX2 PWP1 CNOT2 SOX21 ASCL2 GPM6A GREM1 GATA4 FN1 PDGFRA NOLC1 SMAD4 VPS72 SPI1 PDCD2 PRDM14 MAPK1 ERBB4 SOX2 KIT PSMD11 SEMA3A FRZB TCF15 MTCH2 CDH2 ACE MSX2 PUM1 SART3 FOXC1 MEOX1 PRKDC NAP1L2 SEMA5A NR2E1 LRP6 LDB2 VEGFC CCNE1 WNT7A ANXA6 CDC42 TP63 TIAL1 HOXA7 LBH MEF2C GATA2 LAMA5 CUL4A NCOA3 ALDH1A2 ACVR1 PHACTR4 EFNB1 PAFAH1B1 ZHX2 WNT5A LRP5 SETD6 NANOG METTL5 SFRP1 SIX1 PDCD6 CDK6 MYC PUS7 PIM1 LTBP3 KLF10 ABCB1 BATF TWIST1 ARIH2 HMGB2 KITLG TBX3 ZNF281 CDK2AP2 EVI2B PEF1 MLLT3 SOX9 LOXL2 SEMA3F TAL1 SEMA3G GDNF LDB1 BMP7 CD34 SEMA4G ELL3 FOXC2 NES SKI SEMA4A EDNRA SIRT6 SEMA4D ETV6 SOX11 NUDT21 OSM EDN3 SEMA6B GSK3B SEMA6D A2M BCL9 ITCH SEMA3C SOX10 BMPR1A REST SEMA4F TP53 NRP2 CDX2 CITED2 NKX2-5 TAF5L HES1 KLHL12 XRCC5 ZFP36L1 ELAVL1 MTF2 TGFB2 TBX5 LMBR1L HTR2B FZD7 CUL3 SHH HESX1 NF2 NRTN TAF6L OVOL2 RUNX2 THPO SEMA7A BMP4 PAX2 METTL3 FOLR1 EDN1 NFE2L2 RNF43 GATA6 MAPK3 FZD1 ESR1 TEAD4

Column: Table_6.xlsx-uniCox-Supplementary_Table_6_Prognostic_analysis_of_104_CSC-related_genes_using_a_univariate_Cox_analysis
Caption: 104 CSC-related DEGs using limma package in the TARGET-OS cohort ( Figure 5A , **Supplementary Table 6**)  Click here for additional data file
Genes (103): SH3GL2 NCOR2 TRIM32 CCR1 PTPRF RNF24 SPI1 LAT2 RAC2 COL8A2 FZD1 ASPN ARSJ BCL9 PTN TNFRSF11A H2AC25 WAS OPN3 USP47 TYROBP ANKRD28 CREBL2 EPS8 GRN TAC3 B3GNT3 SNX10 PSTPIP1 F5 LAPTM5 CD84 FOLR2 GPSM3 GFPT2 ATP6V0C ECM2 CLEC4A GNG12 LILRB4 RECK ST3GAL6 MAN1A1 MORC3 TGFB3 THBS2 CCRL2 RNASE6 EGFR CHMP2B CARM1 OGN FGFR2 EFNA5 SEMA3A CD53 PTGFR TBPL1 CYFIP2 PANX1 ZIC4 SELPLG CBX1 CST3 EPHB2 GEM KIAA0040 ZIC1 GNA15 MBIP BTK SPIN1 AMPH PTPN22 CD33 FCER1G LCP1 TMEM43 ANTXR1 BNC2 LGI2 HAS2 PDE7B ABL1 COL3A1 LAT LOXL1 CSF1R PDZRN3 TEAD1 CD4 SYT12 PAM ANGPTL2 GNAQ TCF12 TDRD3 SLC35D1 COX11 EDIL3 CD300C CDK6 APP

Column: Table_1.xlsx-Sheet1-Supplementary_Table_1_List_of_cancer_stem_cell_related_genes_CSCRGs
Caption: cohort, we selected 25 CSCRGs for further studies using univariate COX analysis (P<0.05) ( **Supplementary Tables 1**)  Click here for additional data file
Genes (315): PAX2 PDCD6 EFNB1 ENG TBX5 PRKDC KLHL12 WDR43 N4BP2L2 HAND2 TAF6L NRG1 NKX2-5 FOXA1 SOX11 TP53 YJEFN3 ZNF322 SEMA3A OTUD5 MSX1 OVOL1 EEF1AKMT4-ECE2 SEMA6A BMP7 NRTN WNT2B FGF10 SEMA4C TAL1 MYC FBLN1 ZNF281 SP7 ZNRF3 ANXA6 SEMA3E KBTBD8 WNT7A SEMA5B XRCC5 SOX18 WNT8A SIRT6 ATXN1L TERT PRICKLE1 CDK6 LMBR1L SEMA6C SETD2 POFUT3 RADIL CDK2AP2 UFL1 CTC1 AGO3 NES PHOX2B SOX17 GATA6 SETD6 BATF TEAD4 PAFAH1B1 WNT5A SEMA4D HTR2B METTL5 DNMT3L SEMA3B HESX1 TBX2 WNT10B NSUN2 CD34 LOXL2 MEF2C SKI NCOA3 HIF1A ELAVL1 SEMA6D EXT1 SNAI2 SEMA3G VPS72 NRP1 PWP1 CDC42 OCIAD1 CORO1C MSI2 BCL9 LBH KITLG LIG4 NKAP PAX8 NOTCH1 PRDM15 ZHX2 EIF2AK2 GATA4 SEMA4F LAMA5 EDNRA TCOF1 CUL3 H1-8 YTHDF2 STAT3 TIAL1 FZD1 NUDT21 LDB1 GNL3 ERCC2 RBM24 BMP4 SOX2 PHACTR4 DHX36 TBX3 FERMT1 WNT3A SEMA7A GATA2 CDX2 TAPT1 EVI2B LRP5 PDGFRA ELL3 TACSTD2 SEMA6B SIX1 ESR1 TAF5L ABL1 FOXC1 SEMA3F PUM1 TEAD2 LTBP3 RBPJ KDM2B RET GSC WNT9B ISL1 FZD7 HOXB4 PRDM14 GBX2 SHH KAT2A ERBB4 EDN3 VEGFC ACE PTPRC TBXT CCNE1 SRF ALDH1A2 EPCAM SIX2 SOX8 CTNNB1 TRIM71 PEF1 CDK13 GDNF GREM1 HES1 ETV6 NELFB POU5F1 GBA1 ITCH REST TGFB2 OSR1 TCF15 NAP1L2 ARB2A SOX21 MAPK3 JARID2 CNOT3 KLF10 FRZB RUNX1 SEMA3C SART3 ACVR1 PIM1 PUS7 YAP1 FGF2 WNT10A SOX10 WNT3 RDH10 MSX2 SOX5 PHF19 SHC4 BMPR1A HNRNPU SLC4A11 SEMA3D ABCB1 A2M MECOM ING2 NR2E1 SOX4 ZC3H13 HSPA9 PTN SMO HOXA7 CNOT2 TBX1 SETD1A FERMT2 SEMA4A ESRRB PDCD2 SEMA4G SOX6 SMAD4 LDB2 NOLC1 HNF1B THPO ZFP36L2 HMGA2 GPM6A NFE2L2 NODAL ZFP36L1 CNOT1 GSK3B HMGB2 OVOL2 ZNF706 RUNX2 SMYD5 METTL3 LIN28A TRIM6 RNF43 MLLT3 SPI1 MEOX1 PITX2 FOLR1 TWIST1 MYOCD SOX9 MAPK1 FGFR2 ALX1 WWTR1 JAG1 SEMA5A EDNRB NF2 FN1 KDM1A PSMD11 CDK12 ARIH2 SAV1 FOXC2 NOG MTF2 OSM CITED2 RAF1 FOXO4 EPOP KAT7 HES5 PDX1 WNT1 KDM3A GJA1 EOMES ZBTB16 TP63 SFRP2 CITED1 FBXL17 CUL4A LIF ASCL2 NANOG SFRP1 MTCH2 FGF19 KDM4C LRP6 PHF5A SEMA4B NRP2 CYP26C1 CDH2 WNT7B KIT KDF1 EDN1

Column: Table_1.xlsx-Sheet1-Unnamed_2; Table_9.xlsx-drugCor-Supplementary_Table_9_The_relationship_between_25_CSCRGs_expressions_and_drug_sensitivity_using_the_CellMiner_database
Caption: cohort, we selected 25 CSCRGs for further studies using univariate COX analysis (P<0.05) ( **Supplementary Tables 1**)  Click here for additional data file
Genes (25): SEMA4G MEF2C OVOL1 WNT5A ANXA6 MYC PEF1 SEMA3E SIRT6 CDK6 EVI2B ISL1 PTN HTR2B SEMA3A MTCH2 SOX4 FOLR1 PHACTR4 SPI1 ERCC2 ENG SEMA3B TERT ETV6
